Paper: PMC9482638 (part 3 of 3)
Source: Rummagene, which extracts columns of genes from supplementary tables. Genes are given as human symbols even where the study used another organism, and not in the table's order.

Column: 41467_2022_33142_MOESM3_ESM.xlsx-Fig_4b-Figure_4b
Genes (1937): PBXIP1, CAMLG, KCTD3, MAP4, SNX1, CDC42BPA, CDK13, IKZF3, AMPD2, CAMSAP3, ATAD1, POLE3, PDZD8, BRF1, TPX2, RAPGEF2, SAFB, NCOA2, SLC9A6, TCEA1, HNRNPUL1, DTNA, PCF11, GOLGA5, U2AF2, DENND2B, TTC33, ILF2, PRDM10, UBAP2L, BBX, SMC3, TMEM192, WWC3, RNF214, SLTM, PPP1R14B, ACAP2, RTF1, MAST3, FANK1, PAGE5, PPIP5K2, SLC1A4, STX7, PGRMC2, NRBF2, GYS1, UBA2, CXXC1, TSLIG2, USP39, GPI, BCL7A, ZNRF2, ZZEF1, IRAG2, EIF3H, AKAP11, WDR55, RNF2, PACS1, HS1BP3, ZRANB2, HEATR5B, HCFC1, NAB2, TLE3, TSC1, CCDC43, MCM3, DHX34, PSIP1, AIFM1, PGM2, MIER2, RAVER1, DNLZ, POLR1F, SCNM1, RALGAPB, NFIC, CSTF2T, CD44, OTUB1, GTPBP1, FKBP15, DTL, PPP1R10, PRKRA, PRRC2C, ASH2L, SRF, FKBP3, RBM17, PTPN7, RBM5, RER1, MDN1, MCMBP, LIN37, HPRT1, DCP1B, ATXN1, FLI1, CERS4, FNBP1, SLC35F6, NAMPT, UBE2E3, RECQL5, SAP30L, HNRNPC, PHF23, SLC26A6, ALKBH5, CHD4, REEP3, ETV3, ZCCHC8, LGALSL, PCIF1, EPN1, DIS3L2, CLN3, AMMECR1, MIDEAS, RBMX, GRAMD4, YTHDC1, ANKLE2, MYBBP1A, RNF31, RPRD1B, ARAP1, SUMO1, ATL2, HNRNPA1, MARCKS, CAP1, XPC, CMTR1, EAF1, GTF3C2, MAP3K3, ZRSR2, MAGEC2, DOCK1, RNASEH2C, KLC1, PRCC, PPP1R3D, CRTC3, NEMF, CUX1, KMT2D, ANLN, NONO, ISY1, HNRNPD, FBRS, ASAP1, CFL2, SF3B2, DYNC1LI1, RANBP10, MED13, SET, MORC2, HTT, GTF3C4, RBM34, TBC1D1, CD7, CHD8, SCAF1, NIPBL, MLLT3, CCAR2, ADAM17, L3MBTL2, TK1, TMF1, DOCK8, TRIM28, PFAS, SAMD1, NUP214, SNTB1, EIF4A3, GCFC2, RUNX2, BCOR, NFKBIE, HDAC1, FNBP4, ABI1, LBR, SLC20A2, DCUN1D5, REPS2, APC, SKIC2, DDX21, CCNH, ZNG1B, ARHGEF2, MED1, RBM14, BICD2, USP24, ADD1, TMC8, CBX8, RAPGEF6, REEP4, H1-3, LAMTOR1, MCM2, PGM1, SMN1, ROCK1, SDAD1, TOP1, FOXK2, ZNF281, TEX2, PCNP, ADGRL2, KIZ, TBC1D23, PAK4, TERF2IP, HABP4, HDGF, HNRNPUL2, COPS3, PELP1, VPS13C, SETD7, PI4K2A, ERCC6L, SP3, PPP1R2, RNH1, PAGR1, VCL, SRSF11, ABRAXAS2, ROBO1, PABPN1, ARMCX3, CCND2, CARD11, LASP1, PHF21A, MLLT6, KMT2E, CTNNA1, RTN3, PPP2R5D, MICAL3, CADPS2, DCTPP1, ABL2, U2SURP, TIMM8A, PURB, PALM2AKAP2, RPL12, RPS27, SRRM2, BRAF, PPP1R7, SLC4A7, CNP, PRKAR2A, EIF4E, TAF7, CDC5L, SSB, MYH10, SCAF4, NCK1, TMEM131, SIN3A, YEATS2, MYSM1, LUZP1, AKAP8L, NSL1, RNASEH1, BNIP2, PIAS1, ARHGAP45, PSEN2, RERE, RALGAPA1, SNAPIN, ZNF592, SYCE1, TARBP2, RING1, GMIP, ATG2B, THAP12, KIF13B, PCYT1A, SETDB1, KRI1, PWP2, BET1, RAB11FIP1, RBM39, LRRC47, RANBP3, CHMP2B, CIRSR, TCF12, MTFR1L, DLGAP4, SMAD2, PDHA1, MVD, SETX, PRPSAP1, RSBN1L, CABLES1, CDC42BPB, TCEAL4, PTMS, JUND, MTF1, CAMK2D, UBE2J1, ERCC5, MAPK14, SLC2A5, TRMT10C, RPL13, ZC3H18, DNMT1, PHRF1, ZC3H8, JPH1, KIF21B, MAP7D1, LZTS2, CCDC88B, RPP30, DNAJC1, CHLSN, ARHGAP12, SLC12A4, LMNA, BCKDHA, ZFC3H1, OTUD5, ZSCAN18, PHKA1, SMARCA2, JMJD1C, SETD1A, MPHOSPH6, RPLP2, DENND4A, MCOLN1, EIF5, POU2F1, PIP4K2B, BORCS7, FXR2, CTR9, ZMYM4, MLLT1, PKN1, R3HDM1, TANC2, MAP3K2, RRAGC, RETREG2, CTU2, ATRX, GIT2, USP9X, CHTF18, CLUH, POP1, GATAD2B, UBR4, TPD52L1, NAA11, EIF4G3, TRIM24, MCM6, SKA3, STK11IP, LYN, VPS51, ESYT2, PTK2B, HSP90B1, NEK9, CFL1, DFFA, GEMIN8, HNRNPK, AAK1, CHD1, DDX47, MAP3K7, NBN, TOPORS, ESYT1, TAGLN2, NOP14, PHC3, LAS1L, FAM169A, PHF14, ENSA, ZNF692, LIMA1, RNF113A, DOCK7, SIK3, HSP90AA1, RIOK1, CHMP3, PKM, TRAPPC9, BIRC6, TBC1D2B, PKP4, TASOR2, TBC1D4, HP1BP3, STRN4, FRA10AC1, HID1, DDX51, AMFR, OCLN, H1-5, KHDRBS1, NCAPD2, ARID3A, SRSF2, MYEF2, ZNF316, TRMT1, ZC3H13, INCENP, WARS1, TNIK, ZFP91, MTA1, IQCB1, ANKRD13D, EIF4G1, USP48, WAC, AGAP3, HEXIM2, HNRNPA3, MIEF1, YAP1, AGGF1, EPS15L1, DDX3X, NDRG2, EIF4EBP1, SPIRE1, AGFG1, EME1, KMT2A, SEC22B, PRPF38A, MSH6, SFT2D1, MSN, ACIN1, ANKHD1, PRPF38B, SPINDOC, RNF4, RCC1, WASHC2C, HDAC2, MCRIP2, C1orf52, SPECC1, MSL1, EML4, RFC3, SRSF9, MGME1, HMBOX1, MAPK1IP1L, PSMG1, VPS13D, CTTN, LYSMD1, AFTPH, TFPT, RSL1D1, HNRNPLL, INTS1, ZNF106, SLC4A1AP, ANKIB1, STAMBPL1, PTPN2, SAC3D1, FCHO2, DDX46, XPO4, SRRM1, CHAF1A, CLASP2, BET1L, POLA2, BLTP3B, AP3D1, HLA-A, FOXK1, BOD1L1, PARN, CCNY, MAST2, TCOF1, HIRIP3, TFAP4, SMARCA5, TRPV2, RAD9A, ERBIN, MLF2, RASAL3, ARID3B, ARPC5L, KAT8, NEDD1, ARID4B, POLR3GL, MAK16, CASP7, NUMA1, ELL, CLSPN, NRDC, NMT2, KCNAB2, FUNDC1, KIF2C, JUNB, HSF1, SIPA1L1, SNAP23, RGS14, SLC9A1, PPP4R3A, SAMD4B, N4BP2, WRNIP1, PPP6R1, BOP1, C1orf35, CERS2, RRP1B, NEK1, PDAP1, TLK1, EEF1B2, STT3B, HDAC5, EIF3F, CLINT1, SCAF11, MFAP1, ACSS2, ACBD5, XRCC4, TERF2, ZBTB7B, EHBP1L1, OSBPL5, AKT1, USP15, CCNK, TMEM87A, KDM4A, SLC39A3, PALD1, SRPRA, GFI1, MTMR3, IGF2R, VAMP4, XRCC6, LILRB4, RBM25, TGS1, SLF2, SMARCAD1, MAVS, REPIN1, DCAF6, SRSF3, RANBP9, SNX27, ZBTB38, MCRIP1, SURF6, JCAD, KLHDC4, PHF8, HSPH1, TAF3, MED12, MED19, TRA2A, DPF2, NFATC2, HADHA, SLC35H1, MTCL1, EMD, CAPZA2, CAAP1, MTBP, ARFGAP3, GOLGB1, PARG, NUP58, SYNRG, TFG, PLA2G4A, ATXN7L3B, MYC, SUPT5H, TRRAP, WTAP, CDK1, ZYX, DGCR8, ATXN2L, RRP12, BCLAF1, RBM12, IPO5, LUC7L2, ZBED6, PA2G4, PABIR2, OGFR, CLASRP, TRERF1, SRSF5, FLII, RBM10, DNAJC21, MACIR, PTPN11, ARHGAP27, EFHD2, UBXN7, WRN, ACP1, STIM1, FAM133B, LNPEP, NOPCHAP1, UBL7, SMG1, TMX4, EBAG9, NDRG1, ARHGAP5, NPM3, TRIP10, ZNF830, NCAPG, GPHN, EI24, ATF2, PRKAB1, NAF1, INO80B, MPZL1, TOMM22, CCNB2, BCLAF3, CSTF2, FBXW9, STK11, USP7, SOS1, GLCCI1, NCBP1, NSRP1, EML3, PGK1, RAD23B, TXLNG, PSMD2, GON4L, MEF2C, STRAP, OTUD4, STMN1, ERCC4, ILRUN, RBMX2, LYSMD3, NKTR, UTP3, SLC38A1, CDYL, PDXDC1, NF1, WDHD1, MVB12A, NCOA3, GRIPAP1, ANKRD28, TRA2B, RAD50, ANAPC1, RANBP2, SP100, MTMR6, MAP3K5, HDGFL2, PRR5, FUNDC2, AFF4, MED24, MYO9B, NPM1, SGPP1, YBX1, KLC2, NUCLEOLIN, WIZ, SH3BP2, EDC4, ARMC1, ATP13A1, MRGBP, STK4, MED9, CDC26, DDB2, NUDC, DDX24, RGS3, XPO6, PKNOX1, SKI, TRAFD1, OXSR1, RRP8, PATL1, ADD3, RCHY1, PLEKHA7, IFI16, STRN, UPF2, ZNF362, NOP2, ZCRB1, PUS7, EEF2, NBEAL2, CREBBP, MON1A, LEO1, AMPD1, ARHGAP17, YWHAQ, HECA, ZFYVE26, FLNA, UNK, RPL17, UTP18, ZKSCAN1, DEF6, H1-4, ANKRD17, YTHDC2, BAD, ZNF609, FNDC3A, ARHGDIA, DHX57, MON1B, CNOT2, EIF4ENIF1, UNC93B1, GAPDH, ENO1, KIF3A, KIDINS220, CCDC88C, PLEKHG2, WDR75, PLCB3, SND1, RYBP, INTS3, SYNJ1, INPP5D, LMO7, MTA2, SLC16A1, PGAM1, TXLNA, PPAN, ERC1, LARP1, EIF4G2, HJURP, MIA3, DOCK2, VCPIP1, TMPO, SEC62, NR2C2, ARFGAP2, GDAP1, HSPB1, ATP11B, PGRMC1, CPSF2, THOC5, RPTOR, PNN, REPS1, NCAPD3, ZDHHC5, PANK2, SMIM13, NOB1, STRIP1, AEBP2, DDX54, AP3B1, GINS4, SH2B2, ARHGEF11, IVNS1ABP, SH2D3A, LRCH4, ZNF768, WNK1, APLF, STXBP5, MAP4K2, RPRD2, NOC2L, CEP55, CCDC82, OSBPL8, ABCG2, ITPRID2, ARFGAP1, MKI67, HERC1, MTDH, CLPX, TOX2, PARD3, DHX30, MIA2, PHKA2, FNTB, PCMTD1, SRSF1, EIF4EBP2, DTD1, ZBTB7A, SERPINA10, CHERP, BAG6, CCNYL1, BYSL, ZHX3, PIK3AP1, C12orf43, RPS6KB2, MBD3, SUFU, PLEKHA2, SLC4A4, CDV3, C1QBP, GBF1, SUDS3, LENG1, PRP4K, PCM1, SFSWAP, RAD23A, DHX29, SNTB2, EEF2K, RSF1, MAP2K2, EEF1D, AFDN, SMARCC1, DNAJC5, FCHO1, WRAP53, LIG3, AHNAK, RABEP2, HARS2, JPT1, RPAIN, RICTOR, ARFGEF3, CCDC9, HNRNPU, AAGAB, NAP1L1, GIGYF2, FAM234B, WEE1, SETD5, VDAC1, DCAF10, TGIF2, DKC1, MAP4K1, SMARCAL1, PPP1R35, LMTK2, NELFA, DDX39A, GIGYF1, GAK, SLC35B2, MYO18A, SEC31A, ANKRD12, RRN3, ARL6IP4, DNAJA1, SCYL2, TBC1D22A, TRIP12, NUFIP2, CASC3, CALU, PABIR1, CDC23, TOE1, BCL7C, YWHAZ, LSM14A, RRP15, ATXN3, KDM3A, SNX17, SSBP2, FBXO4, ITGB1BP1, TRAPPC8, FAM53C, ARID4A, CRYBG3, SURF2, BNIP3L, BLOC1S3, DSN1, PYGO2, CHAF1B, KGD4, SCFD1, BABAM1, TTC1, TOR1AIP1, PDLIM5, ZNF446, HNRNPA2B1, FAM76B, AKAP1, MID1, ANAPC4, TOX4, CPAP, ATP2A2, LRBA, EHMT2, RBM8A, BSG, PIK3C2A, RABEP1, H1-2, CHD7, PIAS3, TJP2, ARHGAP26, SCML2, DDX42, MIER3, NCOR1, SCAMP3, NECTIN1, FOXJ3, OR5K2, DOCK4, PRPF40A, HSPD1, ARHGEF18, TJAP1, PHF10, PRKD2, RABL6, ELF1, CLK1, MARK2, GPATCH2L, RSRC2, FAF1, PRKCA, ARFGEF2, MAP3K4, PRRC2A, VIRMA, TMEM230, MAP3K20, PLCL2, INPPL1, SLAIN2, CTPS1, GPBP1L1, MAP2K7, ARK2N, USP28, PEX14, EIF3B, ERCC6, GPN1, PPP1R11, EPRS1, RAMAC, TFIP11, PLEKHF1, CHD9, SAMHD1, PHACTR2, SRP72, NUP98, ARHGAP30, YAF2, KHNYN, NELFE, CETN2, PRKAB2, UCKL1, LAMB1, RAB11FIP5, KIAA0930, TOP2B, ZMYND8, R3HDM2, ADAM22, NAA30, ANAPC2, PRDM1, EIF2B5, MEPCE, IKBKG, CBX4, NUMB, POLR2M, PRKAR1A, GTF2I, THUMPD1, KAT6A, SLCO4A1, VIPAS39, RALGAPA2, PFKFB2, IRF2BPL, NOP58, HERC2, DCAF15, ULK1, FIP1L1, CARMIL1, CENPA, RFX3, CCNL1, RETREG3, SMARCE1, RPAP3, ARNT, RIC8A, GRIP1, ENTR1, CAMSAP1, YY1AP1, GZF1, OCIAD1, VPS50, RNF213, CTNNBL1, RCOR3, PIEZO1, PRMT3, NEK4, USP47, SNIP1, MAPK3, ATP2B4, TRIM56, PDS5A, RAF1, KDM1A, COG4, WDR26, WAPL, CHD3, HYCC1, PPIG, RUBCN, PHF3, AKT1S1, RBM12B, NACC1, ZNF687, MAF1, SSH2, DVL2, TAF2, ADAR, SLK, POGZ, DOK1, CAD, CCDC97, TRMT1L, MIER1, LSP1, BCR, MGA, IRF2BP1, STAU2, FOSL2, ELAC2, SNW1, EIF2A, FAM174C, TBC1D9B, CAMSAP2, RNF20, LDHA, RUNDC1, AFF1, CLGN, CNKSR2, DAXX, SNX5, PMS2, ZFYVE19, ASMTL, FAM219A, MAP3K21, OSBPL11, CRYBB1, BAG4, ARFGEF1, DBI, UVRAG, TBC1D2, SLC16A10, GPALPP1, TECPR2, SMG6, CTIF, ARID1A, HTATSF1, MYH9, SLC12A6, RPS3, MAPKAPK5, MFSD6, AUTS2, PLEKHA5, PTDSS1, HDAC4, LRWD1, TAB1, CDC37, RRM2, ARMC10, DDHD1, PAK2, MTCL2, TLK2, MRTFA, TNIP1, TBC1D10B, ANKS1A, WDR44, RBM33, ZC3H14, SUPT6H, MAGED2, SVIL, NBAS, MAP3K1, ZNF217, HDLBP, CXorf38, NHERF1, ABLIM1, YWHAE, DDX10, BPTF, COG1, SUPT16H, PI4KB, ISL2, SMC4, TSC22D4, TRAPPC12, TMEM87B, SH3BP5L, EHBP1, TRPT1, FNIP1, EPN2, ELF4, AKAP13, NCOA7, MOV10, LYSMD2, ZMYM3, MACF1, LRRFIP1, NAP1L4, PAM, SUB1, RBM6, FGD3, PDS5B, MAPT, HMGCS1, OBSCN, PUM1, GTF3C1, EFTUD2, GOLGA4, REXO1, CIC, FBRSL1, DCK, INPP5F, DENND4C, RALGPS2, TACC1, CRTC2, PAXBP1, BAIAP2L1, RSBN1, NCOA5, DCAF8, RIPOR2, SRRT, INPP4A, ACACA, THRAP3, NFRKB, GPATCH1, SETD2, DNAJC2, LSR, SNRNP200, CCDC6, TANK, TBC1D5, COPB2, CEP170B, TP53, PRKAR2B, ACLY, EPB41, EXOSC9, TARS1, IL16, GPSM1, GAB1, SRSF6, CPSF7, FRYL, RPS3A, ZC3HAV1, TRIM25, MYO18B, FNTA, ZC3H15, HOMER3, CLK2, ALG3, TRUB1, ZBTB21, SART3, VRK3, LIMK1, SRPK1, HACD3, UBE2O, CCDC86, MCL1, PSMF1, COPA, SCAF8, AJUBA, FMNL2, PAXX, FOXO3, EDC3, WDR20, EP300, SNX16, SLC6A15, ARGLU1, CEP170, PEA15, UBE4B, MPLKIP, ARHGEF12, PAK1, STARD3NL, EIF3J, RFX1, TUT1, RNF185, KTN1, YJU2, ITPR3, PEX1, GNL1, NFX1, CCNL2, HELZ, SMC6, TUT7, KPNA2, ALDOA, PAGE4, NIBAN2, DST, YRDC, CPOX, NEDD4, UNC13D, PHAX, RB1, MSANTD2, ZNF691, KIF5A, FAM91A1, ZC3HC1, SNRNP70, NCAPH2, CDC45, CHAMP1, MPHOSPH10, PPP1R18, PRPSAP2, MAPKAP1, MAP2, PACSIN1, LEMD2, PTPRA, TERF1, CDK12, PAFAH1B2, USP20, SZRD1, NSFL1C, BLTP2, STX6, MATR3, DYNC1H1, PBX2, ITGA4, PDE5A, MEX3C, TNK2, ARID1B, IGF2BP1, DPYSL3, MARK3, ERICH1, DYRK1A, KDM5C, PPP4R2, RPS2, USP34, FAM193A, GPS1, PCBP2, PACS2, YY1, XRN2, POLR2A, TAF10, STRN3, LRCH2, CEP95, CPSF1, TMCC1, NUP50, FXR1, UTP14A, MED14, TAOK3, TXNRD3, PSMC3, SF1, TSPYL2, PLEC, TBC1D17, BAP1, RAPGEF1, SPN, WWOX, PNKP, ARAF, LPIN1, NAGK, MARF1, RCOR1, DUT, LCP1, TMEM94, SOWAHC, RBL2, DAP, TP53BP2, HECW1, ARHGAP4, RPL34, LMNB1, USP16, SENP3, ANKZF1, TCEAL3, CDKN1B, MICALL1, CNOT4, SRSF10, IARS1, IGF2BP2, MTMR2, KIF1A, PDE4A, SDCCAG8, C1orf21, PDIA6, CARS1, SMARCC2, SRCIN1, TAF12, RALY, PAICS, DNM2, USP10, SUZ12, LARP7, PDE12, POLD3, STK3, SNX15, PAPOLG, FTO, FMNL1, DDX20, HIC1, NSMCE4A, PSMB10, ZNF318, UIMC1, ABCC1, TRAM1, SLBP, MYCBP2, OSBP, DHCR7, RELCH, CWF19L2, FOXO1, BAG3, UBR5, SMG7, HNRNPM, RBM15, NELFB, ZNF579, TBC1D22B, G3BP1, PKN2, ATF7IP, BCAS3, TMOD3, SAAL1, LARP1B, PRKDC, SRPK2, TP53BP1, THOC6, TMX1, MYO5A, FASN, RIF1, EIPR1, MDC1, MARCKSL1, OGA, MINK1, IWS1, ARHGAP35, PEX19, SIRT1, KCMF1, LATS1, BRCA1, RBBP6, GARRE1, NCOR2, PTPN22, CDCA3, MAP1S, SBNO1, MTMR4, PACSIN3, HECTD1, NOP56, RRAS2, IRF2BP2, MAX, NHSL3, KDM2A, ILKAP, BACH2, KHDC4, PPFIA3, SEC16A, GTF3C3, PRKCD, OSBPL3, SEC61B, PRKAR1B, RBM7, MEIS2, INF2, DSTN, ZNHIT3, KIAA1143, GAPVD1, SON, MEF2A, NUP155, INTS10, BRF2, MCM4, ITSN2, STK26, NAA10, SERBP1, PTPN12, MAP1B, TAB3, LPCAT4, APEH, NKAP, C9orf40, UNC13B, RAD18, PTMA, PHACTR4, SERINC1, ADNP, SUN2, PSD4, SMARCA4, TPD52L2, NOLC1, ARHGEF40, ATP8A1, POLM, MEF2D, LEMD3, ARHGAP32, URI1, WDR59, STK39, GEMIN5, CBX5, PXN, PRKACA, FHOD1, USP8, MCRS1, SH2D3C, GATAD2A, TRIM33, TPI1, MARCHF6, GIT1, RBM4, SORBS2, MIOS, CANX, DBN1, GPATCH2, MXRA7, MAGEA10, WIPI2, EXOC1, TMEM163, POLR3E, EIF5B, PTGES3, EP400, UVSSA, EIF2B4, SELPLG, CTDP1, SAP30BP, GTSE1, KIF21A, STAT3, CUL4A, PDCD4, NFATC2IP, EHD1, IKBKB, WDR62, LDHB, FYTTD1, PPP6R2, EIF4H, MAGEC1, GTF2F1, PSMD1, BRAP, DHX16, NACA, SHKBP1, MAGI3, IRF4, EAPP, WDR33, SCAP, STK10, ACBD3, MAPK1, KRR1, STX10, ZNF121, RBM26, RBBP5, TLN1, NEDD4L, ZNF638, CD2AP, ZMYM2, PPHLN1, WDR77, CLCN7, BAZ1A, PARP1, DIDO1, RSRC1, DBNL, LARP4, RIOK2, NOM1, NOTCH4, BRD4, SYAP1, HUWE1, MSL2, NMT1, SAP30, EIF4B, RALBP1, CEP68, PREX1, STOML2, DENR, RPRD1A, WBP11, RRBP1, BCL9, ABRAXAS1, HMG20A, CCNB3, RCSD1, PPIL4, TSC2, CEBPZ, FAM120A, ZBTB22, ASPSCR1, AXIN1, ASPM, DNM1L, ATAT1, THOC2, IBTK, PACSIN2, KMT2B, SF3A3, DDX41, PSMA3, CARHSP1, IRS2, RFX7, NCKAP5L, PRKD3, XRCC1, PPP1R12A, FKBP5, WDR70, AREL1, MECP2, PBRM1, HDAC7, TACC3, SGTA, SHCBP1, HEATR1, FTSJ3, SYTL3, RPL23A, DCAF1, CCP110, LIG1, PRR12, LRRFIP2, SH3BP1, RAB8A, NUCKS1, DCP1A, SAP130, KPNA3, TBC1D25, ALS2, PTDSS2, DUS3L, BLTP3A, KHSRP, WAS, NUP88, PRKAG2, RABGAP1, FAM114A2, MAGEA4, NCOA1, LMNB2, KATNA1, PPP6R3, RMDN3, DENND4B, ARHGEF26, FCHSD2, KPNA6, ATP7A, ESF1, NMD3, PCBP1, KCTD12, TMEM51, NUP210, PUM2, H1-10, SYNE1, METTL15, UPF3B, N4BP1, ATN1, DNTTIP1, GFPT1, CWC22, DOCK11, PGM3, ID2, TOMM70, TPMT, SHTN1, CLTC, GTPBP4, DTNBP1, CYTIP, SOD1, CNOT12, SUPT7L, NSUN2, LTV1, TCF20, MRE11, ETV6, C2CD5, ZC3H11A, GSE1, MPRIP, CLASP1, TOP2A, SPTAN1, ATXN2, FNBP1L, SPTBN1, C9orf78, USP4, TFDP1, BUD13, ZC3H4, ZNF395, CD2BP2, SF3A1, PHF6, KLC4, UBA1, ITPKB, SRSF7, SSRP1, EIF2S2, TFEB, VPS26B, USP14, FAM177A1, PWP1, ILF3, KIF23, NR3C1, CNNM3, RFC1, NIFK, LIMD1, CLNS1A, ATG13, SYMPK, DYNC1LI2, GRK2, USO1, PPA2, PNISR, GTPBP6, KIF11, PML, PSEN1, CDS2, OTUD7B, EIF1AD, ADSL, DPM1, FAM117A, LSM11, LARP4B, IFT43, ROCK2, PRPF40B, SART1, SACK1G, MSL3, GGT7, SEPHS2, DNAJB6, GPATCH8, BAG2, CDK7, RPS6KA3, ARHGAP10, NRBP1, AATF, FGFR1, NUBP1, KMT2C, RAD54L2, MPHOSPH8, CARMIL2, SSR3, PANK4, BOLA1, AKAP8, DVL3, BCKDK, FAM117B, RPS6KA1, MTMR1, CRKL, TBC1D15, ATP6V0A2, IMPDH2, TRAF2, GDI2, USP40, PRRC2B, GPR155, HEATR6, EPS15, CPD, EVL, TRPM8, RTN4, CEP43, SLC4A2, FBXO41, SSBP3, CLMN, EIF3G, CLK3, HEMGN, C2CD2L, DENND1A, TAF1D, WDR24, CAPZA1, SDE2, MNAT1, RB1CC1, SYNJ2, YBX3, SUGP1, ABCF1, AGAP2

Column: 41467_2022_33142_MOESM3_ESM.xlsx-Fig_6b-Figure_6b
Genes (20): HNRNPCL1, PDSS1, DDIT4, BOP1, CHAC1, PSPH, POLR1G, HOMER1, DDIT3, PAG1, PMAIP1, KLF15, TLCD3A, GEMIN5, RRP15, LYAR, INHBC, WDR3, WDR43, HK2
